Paper: PMC10905045
Gene lists read by software from the paper's tables and supplementary files (Rummagene). Names were converted to human gene symbols, whatever the organism studied; row order is not kept.

Column: mmc3.pdf-2-MAPK7_PAK1
Genes (5): PAK1 MAPK7 MAP2K1 CHEK1 MAPK13
